Gene lists read by software from the paper's tables and supplementary files (Rummagene). Names were converted to human gene symbols, whatever the organism studied; row order is not kept.

Genes (9): CD80, IL1B, MRC1, PTGS2, CD14, NR3C1, HPRT1, CD163, CCR7
Column: 41419_2025_8363_MOESM1_ESM.pdf-0-Target_gene

Genes (549): MAPT, NCOR2, CALD1, GFPT2, TNFSF10, GCNT1, THSD7A, MYOZ1, TIMP3, GBP7, PER1, CD38, PANX1, OCSTAMP, PHLDA3, UNC13C, SGK1, CLTCL1, TIPE3, IL18BP, CD1C, POU4F2, CYB5A, GFRA2, RGS7BP, KLHL38, GALNT14, CLIP2, PHGDH, KDR, CTSC, IPCEF1, HSPG2, GOLGA6L10, CYP7B1, SLC6A9, TMEM50B, IFIT3, C1QC, CAV1, ITGA5, SYT12, CDK5R1, OSBPL6, LAMP3, TLR4, GRID1, MNDA, ALOX5AP, CLDN7, RHOD, PDIA4, RASL11A, INPP4B, INHBE, PDGFRA, SIGLEC14, CALM2, HLA-DQB1, RDX, COL19A1, PPP1R1A, SMIM3, OXR1, LSP1, HSD11B2, AKAP12, SHC3, FAM20A, PTGIS, KCNMB1, FLT3, GABRA4, LOX, RASL11B, FGF10, CCL20, OCLN, P2RY1, ADAMTS8, CLEC5A, ENPP4, CAP2, SNX7, PKP2, KCNJ5, CALHM6, ARL4D, PIGR, ARHGAP6, HGF, DLG2, MET, DAPL1, CXCL5, HLA-DMA, SLAMF9, PCDHGC5, LPL, P2RY14, ASNS, RGCC, CXCL9, SPOCK1, IL36RN, IRAK3, RNF175, GRIP1, SH2D2A, LHX9, CALHM5, CDH23, LRRK2, TNN, TMEM200A, FKBP5, KANK1, ZC3H12C, TMT1B, FCRLA, SIX3, SLC2A5, EPS8, FOXN2, TGFA, ARL4A, DERL3, BPI, SAA2, TPBG, MGAM, GAS1, GLDN, TMEM150A, C1QA, CYSLTR2, COL8A1, TCN2, NR4A3, IL15RA, IL18R1, PSTPIP2, TREM2, APOL4, CPM, SSBP2, TEX29, RASAL1, NCF1, PCDH1, FZD3, ZBTB16, CNKSR3, CLCF1, PRKAR2B, TRIM67, CALCRL, CD1E, LTA, CASP5, EVL, FDX1, RNF144B, LIPN, CSF2, SGMS2, ADD2, PPBP, JAKMIP2, LAMB1, SIRPB2, CLDN1, PC, DKK2, SLFN11, PPP3CA, ACSL1, SPINT2, CEBPD, ALDH1L2, NEK6, KCNJ12, ASCL2, PDE11A, DEFB1, KCNJ15, C1QB, PLIN2, TNFRSF8, ALOXE3, MAP2, CALN1, CHRNA9, CXCL13, KLHL33, FAIM, KRT5, CD84, ZNF474, HOXD8, HYDIN, ANGPTL4, BIRC3, IL11, ITPKC, AOC1, MCM8, RCAN1, SDS, HLA-DMB, TFPI, EOMES, IGF2BP3, KMO, ARMC12, SESN2, TBC1D2, DENND4C, CCDC74A, SRPX2, FAT2, CASS4, NOAZFP, ABLIM3, JADE1, SSTR2, APOBEC3A, CD163, IL31RA, MT2A, IFITM1, SAA1, ELK3, GIMAP6, ADORA3, SH3PXD2B, IDO1, ADCY6, TMEM243, ONECUT2, ADCY8, CSF1, SHC4, RIMKLA, GLUD2, AOX1, PMAIP1, CD83, TGM3, CD7, VAMP5, MRC1, FAM135B, SIX2, HBEGF, ATP6V0D2, KCNJ2, FCGBP, TTC9, ATP1B2, TES, PYGB, MT1X, TLR2, P2RX7, PEAK3, KIAA0513, TBX15, DPP4, BAALC, MMP19, GASK1B, SCD5, CAPG, ATP2B4, DDIT3, MAP2K6, PLEKHA6, DIRAS2, AQP9, CD52, KCTD3, ELL2, OLFML2B, SNAI2, IL32, PLEK2, NNMT, TRIB3, C1QL1, SMAGP, PLEKHA7, RORB, LRRC32, STXBP5L, EHF, TMEM236, GBP1, SH2D4A, CD24, ACER2, IL12RB2, GAREM1, MCF2L2, CXCL10, TRERF1, GIMAP4, SCG2, GLUL, MT1E, RGS1, MAP3K7CL, AFAP1L1, NEURL1B, TSC22D3, FPR2, VSTM2L, KCNJ11, KLF4, XIRP1, TWIST1, AFF3, CACNA1E, ATF4, PTGS2, PCDHGB4, LAIR1, IL36B, TRMT6, SHROOM2, CRISPLD1, TBX21, FAS, CA12, BHLHE22, ANKRD35, CHAC1, AIM2, DNAH11, ITPKB, RTL9, SESN1, RIPOR2, PXK, TRIM22, EPHA3, KCNC4, CYRIB, TET3, ADRA1D, KLF9, FGD2, JDP2, SECTM1, DDR1, DNAJC6, TEK, ADGRE3, CXCL11, HLA-DQA1, ADRB1, FAP, FYB1, ENPP5, INSR, C1orf162, NPR1, SLC44A5, JAG1, CST7, MEGF10, VASH1, IL1RN, CXADR, RGS17, F2RL3, MBNL2, PLSCR1, LINGO3, BCL2L1, HEY1, RBM24, KIF21B, MSR1, NRAP, C16orf54, ARHGAP20, NRGN, ERGIC1, TUT7, CPEB3, ZP4, MGAM2, CDH2, RTN4RL1, LPAR4, C3AR1, RHOB, FMN1, DUSP1, FZD7, RNF150, SERPINE1, FBLN5, IFIT2, MAS1, GRAMD2B, MCUB, FCAMR, PRKCE, CADM2, BCL11A, HLA-DPA1, COL24A1, CDK15, TBXAS1, NKX3-1, PTAFR, ACP5, CYP2R1, PLXDC2, TANC1, NRCAM, FRY, GPR88, ARAP3, SNTG1, PECAM1, VSIG4, SLAMF6, SSBP3, ZFPM2, SAP30, TNIK, GCH1, GCLC, TACC2, CRISPLD2, ZNF536, SLA, COPS8, IL10RA, RGL1, DENND2B, SERPINF1, ZNF366, SFRP1, CD1A, BCL2A1, TGFBI, COL4A2, SLC12A8, NAGS, KCNE1, ZNF385D, PCDHGA11, RHOH, EGR2, TNFSF14, HERPUD1, DGKA, ZFP36L1, C22orf42, ZBED3, CIITA, MYO5C, PDPN, SLC27A2, NEBL, SMAP2, SLC2A13, FPR1, IL15, STON2, NPTXR, HLA-DRA, BATF3, NES, SAMSN1, IL33R, CD226, PAX6, PSAT1, CEACAM1, ADAMTS15, CCN2, MITF, BHLHA15, HLA-DPB1, IL1R2, BSPRY, GADD45B, TAFA3, HSPB7, FLT1, HSPA5, IRAG1, ATOH8, NID2, ABCG2, MFGE8, COL4A1, NTRK1, PDK4, PTGS1, DPF3, CAPN14, TMEM150C, GJB2, PPFIA2, ZNF385B, PCDHB8, MPRIP, ISM2, CD48, INA, NCOA7, CLIC5, NXPH2, OSR1, WNT16, LYVE1, TPST1, TFCP2L1, MERTK, TMPRSS13, PCDHB7, COL13A1, CLEC7A, FXYD6, HECW1, IFNGR1, CRELD2, NUPR1, KIF7, B3GNT5, TMEM165, TNNI2, NDRG2, TNFSF13B, ADRB2, FLRT1, F2RL1, AK8, RNASE1, SRPX, SCD, DLG3, PLA2G7
Column: 41419_2025_8363_MOESM3_ESM.xlsx-M1_10D_vs_M1_10E-Supplementary_Table_S4_Fold_change_DEGs

Paper: PMC12847883
